Paper: PMC6994260
Source: Rummagene, which extracts columns of genes from supplementary tables. Genes are given as human symbols even where the study used another organism, and not in the table's order.

Column: EMS84651-supplement-Supplementary_Data_6.xlsx-PK150-Gene_names
Caption: which was bound to 8 human kinases, PK150 exhibited no affinity to any kinase (**Supplementary Data 6**)
Genes (2141): AAK1 AARS1 AASDHPPT ABCB6 ABCB7 ABCD1 ABCD3 ABCE1 ABCF1 ABCF2 ABHD10 ABHD12 ABHD14B ABL1 ABL2 ACAA2 ACACA ACAD11 ACAD9 ACADM ACADVL ACAP1 ACAT1 ACAT2 ACBD3 ACLY ACO1 ACO2 ACOT13 ACOT7 ACOT9 ACOX1 ACOX3 ACP1 ACSF3 ACSL1 ACSL3 ACSL5 ACSM3 ACTL6A ACTN1 ACTN4 ACTR1A ACTR2 ACTR3 ACVR1 ACVR1B ACVR2A ACVR2B ADA ADAM10 ADAR ADCK1 ADCK5 ADH5 ADK ADRM1 ADSL ADSS2 AFF4 AFG2A AFG3L2 AGK AGL AGO2 AGPAT5 AGPS AGR2 AHCY AHNAK AHSA1 AIFM1 AIFM2 AIMP1 AIMP2 AIP AK1 AK2 AKR1A1 AKR1B1 AKR1C3 AKR7A2 AKT1 AKT2 AKT3 ALCAM ALDH16A1 ALDH18A1 ALDH1A1 ALDH1B1 ALDH3A2 ALDH9A1 ALDOA ALDOC ALG1 ALG11 ALG2 ALG3 ALG5 ALG6 ALG8 ALYREF ANKRD22 ANKRD44 ANKRD54 ANP32A ANP32B ANP32E ANXA1 ANXA11 ANXA3 ANXA4 ANXA5 ANXA6 AP1B1 AP1G1 AP1G2 AP1M1 AP1M2 AP1S1 AP2A1 AP2A2 AP2B1 AP2M1 AP3B1 AP3D1 AP3M1 AP3S1 APEH APEX1 API5 APMAP APOL2 APRT ARAF ARCN1 ARFGEF1 ARFGEF2 ARHGAP1 ARHGAP26 ARHGAP33 ARHGAP45 ARHGDIA ARHGDIB ARHGEF1 ARHGEF2 ARID2 ARL1 ARL6IP1 ARL8B ARMCX3 ARPC1B ARPC2 ARPC3 ARPC4 ARPC5 ARRB1 ASAH1 ASNS ASPH ASS1 ATAD3A ATAD3B ATG13 ATIC ATL3 ATM ATP13A1 ATP1A1 ATP1B1 ATP2A2 ATP2C1 ATP5F1A ATP5F1B ATP5F1C ATP5IF1 ATP5ME ATP5MF ATP5MG ATP5MJ ATP5MK ATP5PB ATP5PD ATP5PO ATP6V1A ATP6V1B2 ATP6V1E1 ATP6V1G1 ATP6V1H ATP9B ATXN10 ATXN2L AUP1 AURKA AURKB AZI2 B2M BABAM2 BAG2 BAG6 BASP1 BAX BCAP31 BCCIP BCLAF1 BCR BID BLMH BLVRB BMP2K BMPR1A BMPR1B BMPR2 BOLA2 BPNT1 BRAF BRAT1 BRI3BP BRIX1 BROX BSG BTAF1 BTF3 BTK BUB1 BUB3 BYSL BZW1 BZW2 C1QBP C1orf174 C1orf35 C2CD5 CAB39 CABLES1 CABLES2 CACYBP CAD CALM1 CALR CALU CAMK2D CAMK2G CAMK4 CAMKK2 CAND1 CANX CAP1 CAPG CAPN1 CAPN2 CAPNS1 CAPRIN1 CAPZA1 CAPZA2 CAPZB CARD19 CARM1 CARS1 CARS2 CAST CAT CBR1 CBS CBX3 CCAR1 CCAR2 CCDC47 CCDC77 CCDC82 CCDC88A CCNA2 CCNB1 CCNB2 CCNE1 CCNH CCNI CCNK CCNQ CCNT1 CCNT2 CCT2 CCT3 CCT4 CCT5 CCT6A CCT7 CCT8 CD44 CDC37 CDC42 CDC42BPA CDC42BPB CDC42BPG CDC5L CDC7 CDC73 CDIPT CDK1 CDK12 CDK13 CDK16 CDK17 CDK18 CDK2 CDK4 CDK5 CDK5RAP3 CDK6 CDK7 CDK9 CDKL5 CDS2 CDV3 CEP170 CEPT1 CERS2 CFAP410 CFL1 CHCHD3 CHCHD6 CHD4 CHEK1 CHERP CHID1 CHLSN CHORDC1 CILK1 CIP2A CISD2 CIT CKAP4 CKAP5 CKB CKMT1A CKS1B CKS2 CLASP2 CLIC1 CLIC4 CLINT1 CLK1 CLK2 CLK4 CLN6 CLPP CLPTM1L CLPX CLTA CLTB CLTC CLUH CMBL CMPK1 CNDP2 CNN2 CNOT1 CNOT10 COASY COG1 COG2 COG4 COG5 COG6 COG7 COMT COPA COPB1 COPB2 COPE COPG1 COPG2 COPS2 COPS4 COPS5 COPS6 COPZ1 COQ8A COQ8B CORO1A CORO1B CORO1C CORO7 COX4I1 COX5A COX5B COX6A1 COX6B1 COXFA4 CPNE1 CPNE3 CPOX CPSF1 CPSF6 CPT1A CRKL CS CSE1L CSK CSNK1A1 CSNK1D CSNK1E CSNK1G1 CSNK1G2 CSNK1G3 CSNK2A2 CSNK2B CSTB CTBP1 CTNNA1 CTNNB1 CTNNBL1 CTNND1 CTPS1 CTSA CTSB CTSC CTSD CTTN CUL1 CUL3 CUL4B CUX1 CWC15 CYB5B CYB5R3 CYBA CYC1 CYCS CYFIP1 CYRIB DAD1 DAGLB DAP3 DARS1 DAZAP1 DBI DBNL DBR1 DCAF7 DCK DCTD DCTN2 DCTPP1 DCXR DDB1 DDOST DDR1 DDR2 DDRGK1 DDX1 DDX17 DDX18 DDX20 DDX21 DDX23 DDX24 DDX39A DDX39B DDX42 DDX5 DDX52 DDX6 DECR1 DEK DENND3 DENR DERA DERL1 DERL2 DGAT1 DHCR24 DHCR7 DHX15 DHX30 DHX57 DHX9 DIABLO DIAPH1 DIMT1 DIS3 DKC1 DLAT DLD DLGAP2 DLST DNAAF5 DNAJA1 DNAJA2 DNAJA3 DNAJB1 DNAJB11 DNAJC13 DNAJC19 DNAJC3 DNAJC7 DNAJC8 DNAJC9 DNM2 DNPEP DOCK11 DOCK2 DOCK8 DPM1 DPP3 DPP7 DPYSL2 DPYSL3 DRAP1 DRG1 DSG1 DSP DSTN DTD1 DTYMK DUSP23 DUT DYNC1H1 DYNC1I2 DYNC1LI1 DYNLL1 DYNLL2 DYRK1A EBNA1BP2 EBP ECH1 ECHS1 ECI1 ECPAS EDF1 EEA1 EEF1A2 EEF1B2 EEF1D EEF1E1 EEF1G EEF2 EFHD2 EFTUD2 EGFR EI24 EIF2A EIF2AK1 EIF2AK4 EIF2B1 EIF2B2 EIF2B3 EIF2B4 EIF2S1 EIF2S2 EIF3A EIF3B EIF3D EIF3E EIF3F EIF3G EIF3H EIF3I EIF3J EIF3L EIF3M EIF4A1 EIF4A3 EIF4B EIF4G1 EIF4G2 EIF4H EIF5B EIF6 ELAVL1 ELOB ELOC ELOVL1 ELOVL5 ELP1 EMC1 EMC2 EMC3 EMD EML4 ENDOD1 ENO1 ENO2 ENOPH1 ENTPD5 EPB41 EPB41L2 EPCAM EPDR1 EPHA1 EPHA2 EPHA4 EPHA5 EPHA7 EPHB2 EPHB3 EPHB4 EPHB6 EPHX2 EPRS1 EPS15 ERAP1 ERC1 ERCC2 ERH ERLIN1 ERLIN2 ERMP1 ERN1 ERN2 ERO1A ERP29 ERP44 ESD ESRP1 ESYT1 ESYT2 ETF1 ETFA ETFB EWSR1 EXOC1 EXOC2 EXOC3 EXOC4 EXOC5 EXOSC10 EXOSC4 EXOSC6 EZR FABP5 FADS2 FAF2 FAM120A FAM162A FAM20B FAM222B FAM8A1 FANCI FAR1 FARP1 FARSA FARSB FASN FASTKD1 FASTKD4 FASTKD5 FBL FBXO45 FBXO6 FDFT1 FDPS FECH FEN1 FER FERMT3 FES FGFR1 FH FHOD1 FIBP FIP1L1 FKBP1A FKBP2 FKBP3 FKBP4 FKBP5 FLII FLNA FLNB FLNC FLOT1 FLOT2 FLT3 FN3K FN3KRP FOCAD FOXK1 FRK FRYL FSCN1 FTH1 FTL FUBP1 FUBP3 FUS FXR1 FYN G3BP1 G3BP2 G6PD GAA GAK GALC GALK1 GANAB GAP43 GAPDH GAPVD1 GAR1 GART GATAD2B GATD3 GCDH GCN1 GDI1 GDI2 GEMIN4 GEMIN5 GET3 GET4 GFPT1 GFUS GGCT GGH GGPS1 GHITM GLG1 GLO1 GLOD4 GLRX3 GLS GLUD1 GLYR1 GMDS GMFG GMPPA GMPS GNAI2 GNAI3 GNAS GNB1 GNG12 GNPDA1 GOLGA2 GOLIM4 GORASP2 GOT1 GOT2 GPAA1 GPI GPKOW GPS1 GRAMD1A GRB2 GRHPR GRK2 GRK6 GRPEL1 GRWD1 GSDMD GSK3A GSK3B GSKIP GSPT2 GSR GSS GSTK1 GSTO1 GSTP1 GTF2F2 GTF2I GTF3C3 GTF3C4 GTF3C5 GTPBP10 GTPBP4 H1-0 H1-10 H1-5 H4C1 HACD3 HACL2 HADH HADHA HADHB HAT1 HAX1 HBG2 HBS1L HBZ HCFC1 HCK HCLS1 HDAC1 HDAC2 HDDC2 HDGF HDHD5 HDLBP HEATR1 HEATR3 HEATR5B HEBP2 HEXB HGH1 HIBADH HINT1 HINT2 HK1 HK2 HLA-A HLA-B HM13 HMBS HMGB1 HMGB2 HMGB3 HMOX2 HNRNPA0 HNRNPA2B1 HNRNPA3 HNRNPAB HNRNPD HNRNPDL HNRNPF HNRNPH1 HNRNPH2 HNRNPH3 HNRNPK HNRNPL HNRNPM HNRNPR HNRNPU HNRNPUL1 HNRNPUL2 HPRT1 HSD17B10 HSD17B12 HSD17B4 HSP90AA1 HSP90AB1 HSP90B1 HSPA14 HSPA4 HSPA4L HSPA5 HSPA8 HSPA9 HSPB1 HSPD1 HSPE1 HSPH1 HTATSF1 HUWE1 HVCN1 HYOU1 IARS1 IARS2 IDH1 IDH2 IDH3A IDH3B IDI1 IGF1R IGF2BP1 IGF2BP3 IGF2R IK IKBKE ILF2 ILF3 ILK IMMT IMPA1 IMPDH2 INCENP INPPL1 INSC INSR INTS1 INTS4 INTS7 IPO11 IPO4 IPO5 IPO7 IPO9 IQGAP1 IRAK1 IRAK3 IRAK4 ISOC1 ISOC2 ITGA6 ITGAL ITGB1 ITGB4 ITPA IVD JAGN1 JAK1 JUNB JUP KARS1 KDELR1 KDM1A KHDRBS1 KHK KHSRP KIF2A KIF5B KLC1 KNTC1 KPNA2 KPNA3 KPNA6 KPNB1 KRT18 KTN1 KYAT3 LACTB2 LAGE3 LAMP1 LAMP2 LAP3 LARP1 LARP4B LARP7 LARS1 LAS1L LASP1 LATS1 LBR LCK LCP1 LDHA LDHB LENG8 LETM1 LGALS1 LGALS3BP LGALS4 LIMK1 LIMK2 LMAN1 LMAN2 LMBRD2 LMNA LMNB1 LMNB2 LMO7 LNPEP LONP1 LPCAT1 LPCAT3 LPGAT1 LPXN LRBA LRPPRC LRRC40 LRRC47 LRRC59 LRRFIP1 LSM14A LSM2 LSM3 LSM8 LSS LTA4H LTN1 LUC7L2 LUC7L3 LYAR LYN LYPLA1 LYPLA2 M6PR MACF1 MAGEA4 MAGT1 MAN1B1 MAP1B MAP2K1 MAP2K2 MAP2K3 MAP2K5 MAP2K6 MAP3K1 MAP3K11 MAP3K12 MAP3K2 MAP3K20 MAP3K3 MAP3K4 MAP3K5 MAP3K6 MAP4 MAP4K1 MAP4K2 MAP4K3 MAP4K4 MAP4K5 MAPK1 MAPK10 MAPK11 MAPK14 MAPK15 MAPK3 MAPK6 MAPK7 MAPK8 MAPK9 MAPKAPK2 MAPKAPK3 MAPKAPK5 MAPRE1 MARCKS MARK2 MARK3 MARK4 MAT2A MAT2B MATR3 MAVS MBOAT1 MBOAT2 MBOAT7 MCCC2 MCM2 MCM3 MCM4 MCM5 MCM6 MCM7 MCMBP MCTS1 MCU MDH1 MDH2 MDN1 ME2 MED1 MED23 MELK MEMO1 MERTK MESD MET METTL1 MFAP1 MGST2 MGST3 MICOS13 MIF MINK1 MKI67 MKRN3 MLEC MLST8 MMGT1 MMS19 MNAT1 MOGS MON2 MPC2 MPDU1 MPST MRC2 MRE11 MRPL11 MRPL12 MRPL13 MRPL15 MRPL16 MRPL17 MRPL19 MRPL21 MRPL23 MRPL24 MRPL3 MRPL39 MRPL4 MRPL43 MRPL44 MRPL46 MRPL47 MRPL50 MRPS10 MRPS15 MRPS16 MRPS17 MRPS2 MRPS21 MRPS22 MRPS23 MRPS25 MRPS26 MRPS27 MRPS28 MRPS31 MRPS34 MRPS35 MRPS5 MRPS7 MRPS9 MSH2 MSI2 MSMO1 MSN MST1R MSTO1 MT-CO1 MT-CO2 MT-CO3 MT-ND1 MT-ND4 MT-ND5 MTA2 MTAP MTCH2 MTDH MTHFD1 MTMR14 MTOR MTPN MTREX MTX1 MTX2 MVP MYADM MYBBP1A MYH10 MYH14 MYH9 MYL4 MYL6 MYLK3 MYO1B MYO1C MYO1D MYO1F MYO1G MYO5C MYO6 NAA10 NAA15 NAA25 NAA50 NACA NAE1 NAMPT NANS NAP1L1 NAP1L4 NAPA NAPRT NARS1 NASP NAT10 NAXE NBAS NCAPD2 NCAPG NCAPH NCBP1 NCK2 NCKAP1 NCLN NDC1 NDE1 NDUFA10 NDUFA11 NDUFA12 NDUFA6 NDUFA8 NDUFA9 NDUFAF2 NDUFAF4 NDUFB10 NDUFB3 NDUFB4 NDUFB5 NDUFB9 NDUFS1 NDUFS2 NDUFS3 NDUFS5 NDUFS7 NDUFS8 NDUFV1 NDUFV2 NEK1 NEK2 NEK3 NEK9 NHERF1 NHP2 NIP7 NIPSNAP3A NIT2 NLK NME1 NMNAT1 NMT1 NNT NOLC1 NONO NOP16 NOP2 NOP56 NOP58 NOSTRIN NPEPPS NPM1 NQO1 NQO2 NRDC NRIP1 NSF NSFL1C NSUN2 NT5C2 NTPCR NTRK1 NUAK2 NUCB2 NUCKS1 NUCLEOLIN NUDC NUDT14 NUDT21 NUDT5 NUMA1 NUP153 NUP155 NUP160 NUP188 NUP205 NUP210 NUP214 NUP50 NUP85 NUP93 NUTF2 OAS3 OAT OCIAD1 OCIAD2 OGDH OGFR OLA1 OPA1 ORC3 OSBPL3 OSBPL8 OSGEP OSTC OTUB1 OXSR1 P4HA1 P4HB PA2G4 PABPC1 PABPC4 PAFAH1B1 PAFAH1B3 PAG1 PAICS PAK2 PAK4 PAK6 PAM16 PANK4 PAPSS1 PARD6B PARK7 PARP1 PARP16 PASK PCBP1 PCBP2 PCCA PCCB PCDHGA9 PCID2 PCK2 PCMT1 PCNA PCNP PCYT1A PDAP1 PDCD10 PDCD11 PDCD4 PDCD5 PDCD6 PDCD6IP PDE12 PDE6D PDGFRB PDHA1 PDHB PDHX PDIA3 PDIA4 PDIA6 PDLIM1 PDLIM5 PDS5A PDS5B PDXDC1 PDXK PDZD2 PEBP1 PEF1 PELO PELP1 PES1 PEX11B PEX3 PFAS PFDN2 PFDN4 PFDN5 PFDN6 PFKL PFKM PFKP PFN1 PGAM1 PGAM5 PGD PGK1 PGLS PGM2 PGRMC1 PHAX PHB1 PHB2 PHF6 PHGDH PHKA1 PHKA2 PHKG2 PI4KA PICALM PIGK PIGS PIGT PIK3CD PIK3R4 PIKFYVE PIM1 PIM2 PIM3 PIN1 PIP4K2C PITHD1 PITPNB PITRM1 PKM PKMYT1 PKN1 PKN2 PKN3 PLA2G2A PLAA PLEC PLIN3 PLK1 PLK4 PLRG1 PMPCA PMPCB PNP PNPT1 POLD3 POLR1G POLR2B POLR2E POLR2H POLRMT PPA1 PPA2 PPIA PPIB PPIF PPIH PPIL1 PPM1F PPM1G PPME1 PPP1CA PPP1CB PPP1R8 PPP2R1A PPP2R2A PPP3CA PPP4R2 PPP4R3A PPP5C PPP6C PPP6R1 PPP6R3 PPT1 PRCP PRDX1 PRDX2 PRDX3 PRDX4 PRDX6 PREB PREP PREX1 PRKAA1 PRKAB1 PRKAB2 PRKACA PRKACB PRKACG PRKAG1 PRKAG2 PRKAR1A PRKAR2A PRKCA PRKCB PRKCD PRKCI PRKCSH PRKCZ PRKD2 PRKD3 PRKDC PRKG1 PRKRA PRMT1 PRMT3 PRMT5 PRPF19 PRPF3 PRPF31 PRPF4 PRPF40A PRPF6 PRPF8 PRPS2 PRRC2A PRRC2C PSAT1 PSIP1 PSMA1 PSMA2 PSMA3 PSMA4 PSMA5 PSMA6 PSMA7 PSMB1 PSMB2 PSMB3 PSMB4 PSMB5 PSMB6 PSMC1 PSMC2 PSMC3 PSMC4 PSMC5 PSMC6 PSMD1 PSMD11 PSMD12 PSMD13 PSMD14 PSMD2 PSMD3 PSMD4 PSMD5 PSMD6 PSMD7 PSMD8 PSME1 PSME2 PSME3 PSME4 PSMG1 PSPC1 PTBP1 PTCD3 PTDSS1 PTDSS2 PTER PTGES2 PTGES3 PTK2 PTK2B PTK6 PTMA PTMS PTPN11 PTPN6 PTPRQ PTRH2 PUF60 PUM1 PURA PUS1 PWP1 PXK PXMP4 PXN PYCARD PYCR1 PYCR2 PYGB PYGL PYM1 QNG1 RAB10 RAB14 RAB17 RAB1A RAB21 RAB27A RAB35 RAB3GAP1 RAB3GAP2 RAB5A RAB5B RAB5C RAB6A RAB7A RAB8A RABGGTA RABL3 RAC1 RACK1 RAD23B RAD50 RALA RALGAPB RAN RANBP1 RANBP2 RANBP6 RANGAP1 RARS1 RASSF2 RASSF3 RASSF5 RB1 RBBP4 RBM10 RBM12 RBM14 RBM28 RBM3 RBM39 RCC1 RCC2 RCN1 RCN2 RCSD1 RECQL REEP5 RELA RER1 RET RFC1 RFC3 RFC5 RFT1 RGS10 RHOA RHOG RHOT1 RHOT2 RIC8A RIF1 RIOK2 RIPK2 RIPK3 RNASEH2B RNF213 RNH1 RNPEP RO60 ROCK1 ROCK2 RPA1 RPA2 RPF2 RPL10 RPL10A RPL11 RPL12 RPL13 RPL13A RPL14 RPL15 RPL17 RPL18 RPL18A RPL19 RPL21 RPL22 RPL23 RPL23A RPL24 RPL26 RPL26L1 RPL27 RPL27A RPL28 RPL29 RPL3 RPL30 RPL31 RPL34 RPL35 RPL35A RPL36 RPL38 RPL4 RPL5 RPL6 RPL7 RPL7A RPL7L1 RPL8 RPL9 RPLP1 RPLP2 RPN1 RPN2 RPP30 RPS11 RPS12 RPS13 RPS14 RPS15 RPS15A RPS16 RPS17 RPS18 RPS19 RPS2 RPS20 RPS21 RPS23 RPS24 RPS25 RPS27 RPS27A RPS28 RPS29 RPS3 RPS3A RPS4X RPS4Y2 RPS5 RPS6 RPS6KA1 RPS6KA3 RPS6KA4 RPS6KA5 RPS6KA6 RPS6KB1 RPS7 RPS8 RPS9 RPSA RRBP1 RRM1 RRP12 RRP15 RRP1B RSBN1L RSL1D1 RSU1 RTCB RTN3 RTN4 RTRAF RUVBL1 RUVBL2 S100A11 S100A6 SACK1A SACK1B SACK1E SACM1L SAE1 SAMHD1 SAMM50 SAMSN1 SAR1A SARNP SART1 SART3 SAV1 SBDS SCAF4 SCAMP3 SCD SCFD1 SCO2 SCP2 SCRIB SDHA SDHB SEC11A SEC13 SEC16A SEC22B SEC23A SEC23B SEC24B SEC24C SEC31A SEC61B SEC62 SEC63 SEPTIN11 SEPTIN6 SEPTIN7 SEPTIN9 SERBP1 SERPINB1 SERPINB6 SERPINH1 SF1 SF3A1 SF3A2 SF3A3 SF3B1 SF3B2 SF3B3 SF3B5 SF3B6 SFN SFPQ SFXN1 SGTA SH3BGRL SH3BGRL3 SH3KBP1 SHMT2 SIK2 SIK3 SKIC3 SKP1 SLC16A1 SLC16A3 SLC1A4 SLC1A5 SLC25A1 SLC25A10 SLC25A11 SLC25A12 SLC25A13 SLC25A17 SLC25A19 SLC25A21 SLC25A3 SLC25A4 SLC25A5 SLC25A6 SLC27A2 SLC29A1 SLC2A1 SLC30A5 SLC30A6 SLC30A7 SLC33A1 SLC35B2 SLC35E1 SLC39A11 SLC39A7 SLC3A2 SLC43A3 SLC44A1 SLC5A6 SLC67A1 SLC67A2 SLC75A1 SLC7A1 SLC7A5 SLC7A6 SLIRP SLK SLMAP SMAP2 SMARCA4 SMARCC1 SMARCC2 SMARCE1 SMC1A SMC2 SMC3 SMC4 SMCHD1 SMPD4 SMYD3 SNAP23 SNAP29 SND1 SNRNP200 SNRNP40 SNRPA SNRPA1 SNRPD1 SNRPD2 SNRPD3 SNRPF SNX2 SNX5 SOAT1 SOD1 SOD2 SORD SPATS2 SPATS2L SPCS1 SPCS2 SPCS3 SPOUT1 SPR SPTAN1 SPTBN1 SPTLC1 SQOR SQSTM1 SRC SRI SRM SRP14 SRP19 SRP54 SRP68 SRP72 SRP9 SRPK1 SRPK2 SRPRA SRPRB SRRT SRSF1 SRSF2 SRSF3 SRSF6 SRSF7 SSB SSBP1 SSR1 SSR4 SSRP1 STAG2 STAT1 STAT3 STAT5B STAU1 STIP1 STK10 STK11 STK16 STK17B STK24 STK26 STK3 STK38 STK4 STMN1 STOM STOML2 STRADA STRAP STRN STT3A STT3B STX10 STXBP1 STXBP2 STXBP3 SUB1 SUCLA2 SUCLG2 SUGT1 SUN2 SUPT16H SURF4 SYK SYMPK SYNCRIP TAGLN2 TALDO1 TANK TAOK1 TAOK2 TAOK3 TAP1 TARBP1 TARDBP TARS1 TARS2 TBCA TBCB TBCD TBK1 TBKBP1 TBL1XR1 TBL2 TCEA1 TCERG1 TCOF1 TCP1 TEC TECR TES TESK1 TEX10 TEX264 TFAM TFG TFRC TGFBR1 TGFBR2 TGOLN2 THADA THEM6 THOC1 THOC2 THOC3 THOC6 THOP1 THUMPD1 TIA1 TIAL1 TIMM13 TIMM17B TIMM44 TIMM50 TIPRL TJP2 TKFC TKT TKTL1 TLN1 TM9SF2 TM9SF3 TMBIM6 TMCO1 TMCO6 TMED1 TMED10 TMED2 TMED7 TMED9 TMEM120A TMEM147 TMEM164 TMEM165 TMEM167A TMEM33 TMEM38B TMEM41A TMEM41B TMEM43 TMEM70 TMEM94 TMEM97 TMPO TMSB10 TMT1A TMX1 TMX2 TNIK TNK1 TNK2 TNPO1 TNPO2 TNPO3 TOMM22 TOMM34 TOMM70 TOP1 TOP2A TOP2B TOR1AIP1 TP53RK TPD52L2 TPI1 TPM3 TPM4 TPP1 TPP2 TPR TPRKB TPT1 TRAF2 TRAM1 TRAP1 TRIM25 TRIM28 TRIM56 TRIM59 TRIP13 TRMT10C TRMT1L TRRAP TSLIG3B TSN TSPO TST TTC14 TTC38 TTI1 TTK TTLL12 TTN TUBA1B TUBA1C TUBA4A TUBB TUBB3 TUBB4B TUBB6 TUBB8 TUBGCP2 TUBGCP3 TUFM TXN TXNDC12 TXNDC5 TXNL1 TXNRD1 TYK2 U2AF2 U2SURP UBA1 UBA2 UBA6 UBAC2 UBAP2 UBAP2L UBASH3B UBE2I UBE2L3 UBE2M UBE2N UBE2V2 UBE3A UBE3C UBR4 UBR5 UCHL1 UCHL5 UCK2 UFL1 UFM1 UGDH UGGT1 UGP2 ULK1 ULK3 ULK4 UMPS UNC93B1 UPF1 UQCRC1 UQCRC2 URB2 UROD USO1 USP10 USP14 USP5 USP7 USP9X UTP15 UTP20 VAC14 VAMP7 VAMP8 VAPA VAPB VARS1 VASP VAT1 VAV1 VCL VCP VDAC1 VDAC2 VDAC3 VIL1 VIM VKORC1L1 VMP1 VPS26A VPS29 VPS35 VPS52 VRK1 VRK2 VWA8 WARS1 WASHC5 WDR1 WDR18 WDR26 WDR36 WDR5 WDR77 WDR82 WEE1 WFS1 WIZ XPNPEP1 XPO1 XPO4 XPO5 XPO6 XPO7 XPOT XRCC5 XRCC6 XRN2 YARS1 YBX1 YBX3 YES1 YIF1B YME1L1 YTHDF2 YWHAB YWHAE YWHAG YWHAH YWHAQ YWHAZ ZC3HAV1 ZDHHC6 ZFR ZKSCAN1 ZMPSTE24 ZNF550 ZNF609 ZW10 ZYX

Column: EMS84651-supplement-Supplementary_Data_6.xlsx-SFN-Gene_names
Caption: which was bound to 8 human kinases, PK150 exhibited no affinity to any kinase (**Supplementary Data 6**)
Genes (1940): AAK1 AARS1 AARS2 AASDHPPT ABCB10 ABCB6 ABCB7 ABCD1 ABCD3 ABCE1 ABHD12 ABHD14B ABL1 ABL2 ACAA2 ACACA ACAD10 ACAD9 ACADM ACADVL ACAP1 ACAT1 ACLY ACO1 ACO2 ACOT9 ACOX1 ACOX3 ACP1 ACSL1 ACSL3 ACSL5 ACSM3 ACTB ACTL6A ACTN1 ACTN4 ACTR2 ACTR3 ACVR1 ACVR1B ACVR2A ACVR2B ACVRL1 ACY1 ADA ADAR ADCK1 ADCK5 ADH5 ADK ADRM1 ADSL ADSS2 AFG2A AFG3L2 AGK AGPAT5 AGPS AHCY AHNAK AHSA1 AIFM1 AIMP1 AIMP2 AK2 AKAP1 AKAP8L AKAP9 AKR1C3 AKR7A2 AKT1 AKT2 AKT3 ALDH16A1 ALDH18A1 ALDH1A1 ALDH1B1 ALDH2 ALDH3A2 ALDOA ALG1 ALG2 ALG3 ALG6 ALG8 ALG9 ALYREF ANAPC5 ANAPC7 ANKRD17 ANKRD22 ANKRD44 ANP32A ANP32B ANP32E ANXA1 ANXA11 ANXA3 ANXA4 ANXA5 ANXA6 AP1G1 AP1G2 AP1M1 AP1S1 AP2A1 AP2A2 AP2B1 AP2M1 AP2S1 AP3B1 AP3D1 AP3M1 AP3S1 APEH APEX1 APMAP APRT ARAF ARCN1 ARFGEF1 ARFIP2 ARHGAP1 ARHGAP26 ARHGAP4 ARHGDIA ARHGDIB ARHGEF1 ARHGEF2 ARID2 ARL1 ARL6IP1 ARL8B ARPC1B ARPC3 ARPC4 ASAH1 ASCC3 ASNS ASPH ASS1 ATAD3A ATAD3B ATG13 ATIC ATL3 ATM ATP13A1 ATP1A1 ATP2A2 ATP2C1 ATP5F1A ATP5F1B ATP5F1C ATP5ME ATP5MF ATP5MG ATP5MK ATP5PB ATP5PD ATP5PO ATP6V1A ATP6V1B2 ATP6V1H ATP9A ATP9B ATXN10 ATXN2L AUP1 AURKA AURKB AXL AZI2 B2M BABAM2 BAG2 BAG6 BASP1 BAX BCAP31 BCAS2 BCCIP BCLAF1 BCR BID BLMH BLVRB BMP2K BMPR1A BMPR1B BMPR2 BOLA2 BRAF BRAT1 BRI3BP BRIX1 BROX BRSK1 BSG BTF3 BTK BUB1 BUB3 BYSL BZW1 BZW2 C1QBP C2CD5 CAB39 CABLES1 CABLES2 CACNG6 CACYBP CAD CALM1 CALR CALU CAMK2A CAMK2B CAMK2D CAMK2G CAMK4 CAMKK2 CAND1 CANX CAP1 CAPG CAPN1 CAPN2 CAPNS1 CAPRIN1 CAPZA1 CAPZB CARS1 CARS2 CAT CBR1 CBS CBX3 CCAR1 CCAR2 CCDC47 CCDC77 CCDC82 CCNA2 CCNB1 CCNB2 CCNE1 CCNH CCNI CCNK CCNQ CCNT1 CCNT2 CCT2 CCT3 CCT4 CCT5 CCT6A CCT7 CCT8 CDC23 CDC37 CDC42 CDC42BPA CDC42BPB CDC5L CDC73 CDK1 CDK12 CDK13 CDK16 CDK17 CDK2 CDK4 CDK5 CDK6 CDK7 CDK9 CDKN2AIP CDS2 CDV3 CEP170 CERS2 CERS6 CFAP410 CFL1 CHCHD3 CHCHD6 CHD4 CHEK1 CHERP CHLSN CHP1 CILK1 CIP2A CISD2 CIT CKAP4 CKAP5 CKB CKS1B CKS2 CLASP1 CLIC1 CLIC4 CLINT1 CLK1 CLK2 CLK3 CLK4 CLN6 CLPTM1L CLTA CLTB CLTC CMBL CMPK1 CMSS1 CNDP2 CNN2 CNOT1 CNOT10 CNOT12 CNOT9 COASY COG1 COG2 COG3 COG4 COG5 COG6 COG7 COG8 COMT COPA COPB1 COPB2 COPE COPG1 COPG2 COPS2 COPS4 COPS5 COPS6 COPZ1 COQ8A COQ8B CORO1A CORO1B CORO1C CORO7 COTL1 COX4I1 COX5A COX5B COX6A1 COX6B1 COX6C CPOX CPSF1 CPSF6 CPSF7 CPT1A CRKL CS CSE1L CSK CSNK1A1 CSNK1D CSNK1E CSNK1G1 CSNK1G2 CSNK1G3 CSNK2A2 CSNK2B CSTB CSTF3 CTNNA1 CTNNA2 CTNNB1 CTPS1 CTSA CTSB CTSC CTSD CTTN CTTNBP2NL CUL1 CUL2 CUL3 CUL4A CUL4B CYB561 CYB5B CYB5R3 CYBA CYC1 CYCS CYFIP1 CYRIB DAP3 DARS1 DAZAP1 DBI DBNL DCAF7 DCK DCTN1 DCTPP1 DDB1 DDOST DDR1 DDR2 DDRGK1 DDX1 DDX17 DDX18 DDX21 DDX24 DDX39A DDX42 DDX5 DDX52 DDX6 DECR1 DEK DERL1 DERL2 DGAT1 DHCR24 DHCR7 DHX15 DHX30 DHX9 DIAPH1 DIMT1 DIS3 DKC1 DLAT DLD DLST DNAAF5 DNAJA1 DNAJA2 DNAJA3 DNAJC13 DNAJC3 DNAJC8 DNAJC9 DNM2 DNPEP DOCK11 DOCK2 DOCK8 DPM1 DPYSL2 DSP DSTN DUSP23 DUT DYNC1H1 DYNC1I2 DYNC1LI1 DYNLL1 DYNLL2 DYRK1A EBNA1BP2 EBP ECH1 ECHS1 ECPAS EDF1 EEA1 EEF1B2 EEF1D EEF1E1 EEF1G EEF2 EFHD2 EFNB1 EFTUD2 EGFR EI24 EIF2A EIF2AK1 EIF2AK4 EIF2B2 EIF2B3 EIF2B4 EIF2B5 EIF2S1 EIF2S2 EIF3A EIF3B EIF3D EIF3E EIF3F EIF3G EIF3H EIF3I EIF3J EIF3L EIF3M EIF4A1 EIF4A3 EIF4B EIF4G1 EIF4G2 EIF4H EIF6 ELAVL1 ELOB ELOC ELOVL1 ELOVL5 ELP1 EMC1 EMC2 EMD EML4 ENDOD1 ENO1 ENO2 ENOPH1 ENTPD5 EPB41 EPB41L2 EPCAM EPDR1 EPHA1 EPHA2 EPHA4 EPHA5 EPHA7 EPHB2 EPHB3 EPHB4 EPHB6 EPHX2 EPRS1 EPS15 ERAL1 ERAP1 ERCC2 ERG28 ERH ERLIN1 ERLIN2 ERMP1 ERN1 ERN2 ERO1A ERP29 ERP44 ESD ESYT1 ESYT2 ETF1 ETFA ETFB EWSR1 EXOC2 EXOC3 EXOC4 EXOC6 EXOC7 EXOSC10 EXOSC4 EXOSC6 EZR FADS2 FAF2 FAM110C FAM120A FAM162A FAM222A FAM222B FANCI FAR1 FARSA FARSB FASN FASTKD1 FASTKD5 FBL FCSK FDFT1 FDPS FDXR FECH FEN1 FER FERMT1 FES FGFR1 FH FIBP FIP1L1 FKBP10 FKBP1A FKBP3 FKBP4 FLAD1 FLII FLNA FLNB FLNC FLOT1 FLOT2 FLT3 FN3K FN3KRP FRK FRYL FSCN1 FTH1 FTL FUBP1 FUBP3 FUS FXR1 FYN G3BP1 G3BP2 G6PD GAK GALC GALK1 GANAB GAP43 GAPDH GAPVD1 GAR1 GART GAS2L1 GATD3 GCDH GCN1 GDI2 GEMIN4 GEMIN5 GET1 GET3 GFPT1 GGH GGPS1 GHDC GHITM GLO1 GLOD4 GLYR1 GMDS GMFG GMPPA GMPS GNAI2 GNAI3 GNAS GNB1 GNG12 GNL3 GOLGA2 GOLIM4 GOT1 GOT2 GPA33 GPI GPS1 GRAMD1A GRB2 GRHPR GRK2 GRK6 GRPEL1 GRSF1 GRWD1 GSK3A GSK3B GSKIP GSPT1 GSR GSTO1 GSTP1 GTF2F2 GTF2I GTF3C4 GTPBP10 GTPBP4 H1-0 H1-10 H1-5 H4C1 HACD3 HACL2 HADH HADHA HADHB HARS1 HAT1 HAX1 HBG2 HBZ HCFC1 HCK HDAC1 HDAC2 HDGF HDHD5 HEATR1 HINT1 HINT2 HK1 HK2 HLA-A HM13 HMGB1 HMGB2 HMOX2 HNRNPA0 HNRNPA2B1 HNRNPA3 HNRNPAB HNRNPC HNRNPD HNRNPF HNRNPH1 HNRNPH2 HNRNPH3 HNRNPK HNRNPL HNRNPM HNRNPR HNRNPU HNRNPUL1 HNRNPUL2 HPRT1 HSD17B10 HSD17B11 HSD17B12 HSD17B4 HSP90AA1 HSP90AB1 HSP90B1 HSPA4 HSPA5 HSPA8 HSPA9 HSPB1 HSPD1 HSPE1 HSPH1 HTATSF1 HUWE1 HYOU1 IARS1 IARS2 IDH1 IDH2 IDH3A IDH3B IDI1 IGBP1 IGF1R IGF2BP1 IGF2BP3 IK IKBKE IKZF1 ILF2 ILF3 ILK IMMT IMPDH2 INCENP INPPL1 INSC INSR INTS11 INTS7 IPO11 IPO4 IPO5 IPO7 IPO9 IQGAP1 IRAK1 IRAK3 IRAK4 ISOC2 ITGA6 ITGAL ITGB2 ITGB4 ITIH6 ITPA IWS1 JAK1 JUNB JUP KARS1 KDELR1 KDM1A KHDRBS1 KHK KHSRP KIF2A KIF2C KIF5B KNTC1 KPNA2 KPNA3 KPNB1 KRT18 KTN1 L2HGDH LAGE3 LAMP1 LAMP2 LAP3 LARP1 LARP7 LARS1 LAS1L LASP1 LATS1 LBR LCK LCP1 LDHA LDHB LENG8 LETM1 LGALS1 LGALS3BP LGALS4 LIME1 LIMK1 LIMK2 LLPH LMAN1 LMAN2 LMNA LMNB1 LMNB2 LONP1 LPCAT1 LPCAT3 LPXN LRBA LRPPRC LRRC47 LRRC59 LRRFIP1 LSM14A LSM8 LSS LTA4H LTN1 LUC7L2 LYAR LYN LYPLA1 LYPLA2 LYPLAL1 MACF1 MACO1 MAGEA4 MAGEB2 MAGT1 MAN1B1 MAP1B MAP1S MAP2K1 MAP2K2 MAP2K3 MAP2K5 MAP2K6 MAP3K1 MAP3K11 MAP3K12 MAP3K2 MAP3K20 MAP3K3 MAP3K4 MAP3K5 MAP3K6 MAP4 MAP4K1 MAP4K2 MAP4K3 MAP4K4 MAP4K5 MAPK1 MAPK10 MAPK11 MAPK14 MAPK15 MAPK3 MAPK6 MAPK7 MAPK8 MAPK9 MAPKAPK2 MAPKAPK5 MAPRE1 MARCKS MARK2 MARK3 MARK4 MAT2A MATR3 MAVS MBOAT2 MBOAT7 MCCC2 MCM2 MCM3 MCM4 MCM5 MCM6 MCM7 MCTS1 MCU MDH1 MDH2 MDN1 MED23 MELK MERTK MET MFAP1 MGST2 MGST3 MICOS13 MIF MINK1 MKI67 MLEC MLST8 MMS19 MNAT1 MOGS MON2 MOV10 MPC2 MPDU1 MPST MRE11 MRPL11 MRPL12 MRPL13 MRPL14 MRPL15 MRPL17 MRPL21 MRPL28 MRPL37 MRPL39 MRPL4 MRPL43 MRPL44 MRPL46 MRPL47 MRPL50 MRPS10 MRPS15 MRPS16 MRPS17 MRPS18B MRPS2 MRPS22 MRPS23 MRPS25 MRPS26 MRPS27 MRPS28 MRPS31 MRPS34 MRPS35 MRPS5 MRPS7 MRPS9 MRTO4 MSH6 MSI2 MSMO1 MSN MST1R MT-ATP8 MT-CO1 MT-CO2 MT-ND1 MT-ND4 MTA2 MTAP MTCH2 MTDH MTHFD1 MTOR MTPN MTREX MTX1 MTX2 MVP MYADM MYBBP1A MYH14 MYH9 MYL6 MYLK3 MYO1B MYO1C MYO1F MYO1G MYO6 NAA10 NAA15 NAA16 NACA NAMPT NAP1L1 NAP1L4 NAPA NAPRT NARS1 NASP NAT10 NAXE NBAS NCAM1 NCAPD2 NCAPG NCBP1 NCK2 NCKAP1 NCLN NCSTN NDC1 NDUFA10 NDUFA11 NDUFA12 NDUFA13 NDUFA6 NDUFA8 NDUFA9 NDUFAF2 NDUFAF4 NDUFB10 NDUFB4 NDUFB8 NDUFB9 NDUFS1 NDUFS2 NDUFS3 NDUFS5 NDUFS7 NDUFS8 NDUFV1 NDUFV2 NEDD8 NEK1 NEK2 NEK3 NEK9 NHP2 NIBAN2 NLK NME1 NMNAT1 NMT1 NNT NOLC1 NONO NOP2 NOP56 NOP58 NOSTRIN NPEPPS NPM1 NQO1 NQO2 NRIP1 NSF NSFL1C NSUN2 NTPCR NTRK1 NUAK2 NUBP2 NUCB2 NUCLEOLIN NUDC NUDT14 NUDT21 NUDT5 NUMA1 NUP153 NUP155 NUP160 NUP188 NUP205 NUP210 NUP214 NUP85 NUP93 OAS3 OCIAD1 OCIAD2 OGDH OPA1 OSBP OSBPL3 OSBPL8 OSGEP OSTC OTUB1 OXSR1 P4HB PA2G4 PABPC4 PAFAH1B3 PAG1 PAICS PAK2 PAK4 PAK6 PANK4 PAPSS1 PARD6B PARK7 PARP1 PARP16 PASK PBDC1 PBRM1 PCBP1 PCBP2 PCCA PCDHGA9 PCID2 PCK2 PCMT1 PCNA PCNP PCYT1A PDCD10 PDCD11 PDCD4 PDCD5 PDCD6 PDCD6IP PDE12 PDGFRB PDHA1 PDHB PDHX PDIA3 PDIA4 PDIA6 PDS5A PDS5B PDXDC1 PDXK PDZD2 PEBP1 PEF1 PELP1 PEX11B PFDN2 PFDN6 PFKL PFKP PFN1 PGAM1 PGAM5 PGD PGK1 PGLS PGM2 PGRMC2 PHB1 PHB2 PHF6 PHGDH PHKA2 PHKB PHKG2 PI4KA PICALM PIGK PIGS PIGT PIK3CD PIK3R4 PIM1 PIM2 PIP4K2A PIP4K2C PITHD1 PITPNB PKM PKMYT1 PKN1 PKN2 PKN3 PLA2G2A PLAA PLEC PLGRKT PLIN3 PLK1 PLK4 PLRG1 PMPCA PMPCB PNP POF1B POLDIP3 POLR1E POLR1G POLR2B POLR2E POLR2H POLRMT POR PPA1 PPA2 PPIA PPIB PPIH PPIL1 PPM1G PPME1 PPP1CA PPP1CB PPP2R1A PPP2R2A PPP3CA PPP4R3A PPP6C PPP6R1 PPP6R3 PPT1 PRCP PRDX1 PRDX2 PRDX3 PRDX4 PRDX6 PREX1 PRKAA1 PRKAB1 PRKAB2 PRKACA PRKACB PRKAG1 PRKAG2 PRKAR2A PRKCA PRKCB PRKCD PRKCE PRKCI PRKCSH PRKCZ PRKD2 PRKD3 PRKDC PRKG1 PRKRA PRMT1 PRMT5 PRPF19 PRPF3 PRPF31 PRPF4 PRPF40A PRPF6 PRPF8 PRRC2A PRRC2C PSAT1 PSIP1 PSMA1 PSMA2 PSMA3 PSMA4 PSMA5 PSMA6 PSMA7 PSMB1 PSMB2 PSMB3 PSMB4 PSMB5 PSMB6 PSMC1 PSMC2 PSMC3 PSMC4 PSMC5 PSMC6 PSMD1 PSMD10 PSMD11 PSMD12 PSMD13 PSMD14 PSMD2 PSMD3 PSMD4 PSMD5 PSMD6 PSMD7 PSMD8 PSME1 PSME2 PSME3 PSME4 PSMG1 PSPC1 PTBP1 PTCD3 PTDSS1 PTDSS2 PTGES3 PTK2 PTK2B PTK6 PTMA PTMS PTPN23 PTPN6 PTPRC PTPRQ PTRH2 PUF60 PUM1 PUM2 PURA PURB PWP1 PXK PXMP4 PXN PYCARD PYCR1 PYCR2 PYGB PYGL PYM1 RAB10 RAB14 RAB18 RAB1A RAB1B RAB27A RAB3GAP1 RAB3GAP2 RAB5A RAB5B RAB5C RAB6A RAB7A RAB8A RABGGTA RABL3 RAC2 RACK1 RAD23B RAD50 RALA RALGPS1 RAN RANBP1 RANBP2 RANGAP1 RARS1 RASSF2 RASSF3 RASSF5 RB1CC1 RBBP4 RBBP5 RBBP7 RBM14 RBM15 RBM28 RBM3 RBM34 RBM39 RBM42 RBM8A RCC1 RCC2 RCE1 RCN1 RCN2 RECQL REEP5 RELA RER1 RET RFC1 RFC2 RFC3 RFC4 RFC5 RFT1 RHOA RHOG RHOT1 RHOT2 RIF1 RIPK1 RIPK2 RIPK3 RNF213 RNH1 RNPEP RO60 ROCK1 ROCK2 RPA1 RPF2 RPL10 RPL10A RPL11 RPL12 RPL13 RPL13A RPL14 RPL15 RPL17 RPL18 RPL18A RPL19 RPL21 RPL22 RPL23 RPL23A RPL24 RPL26 RPL26L1 RPL27 RPL27A RPL28 RPL3 RPL30 RPL31 RPL34 RPL35 RPL35A RPL36 RPL38 RPL4 RPL5 RPL6 RPL7 RPL7A RPL8 RPL9 RPLP1 RPLP2 RPN1 RPN2 RPP30 RPS11 RPS12 RPS13 RPS14 RPS15 RPS15A RPS16 RPS17 RPS18 RPS19 RPS2 RPS20 RPS21 RPS23 RPS24 RPS25 RPS27 RPS28 RPS29 RPS3 RPS3A RPS4X RPS4Y1 RPS5 RPS6 RPS6KA1 RPS6KA3 RPS6KA4 RPS6KA5 RPS6KA6 RPS6KB1 RPS7 RPS8 RPS9 RPSA RPTOR RRBP1 RRP12 RRP15 RRP1B RRP8 RSL1D1 RSU1 RTCB RTN4 RTRAF RUVBL1 RUVBL2 S100A11 S100A6 SACK1B SACK1E SACK1F SACK1H SACM1L SACS SAE1 SAMHD1 SAMM50 SAMSN1 SARAF SARNP SART1 SART3 SCAMP2 SCAMP3 SCD SCFD1 SCO2 SCP2 SDHA SDHB SEC11A SEC16A SEC22B SEC23A SEC23B SEC24B SEC24C SEC31A SEC61B SEC63 SELENOI SEPTIN11 SEPTIN7 SEPTIN9 SERBP1 SERPINB1 SERPINB6 SERPINH1 SF1 SF3A1 SF3A2 SF3A3 SF3B1 SF3B2 SF3B3 SF3B5 SF3B6 SFN SFPQ SFXN1 SFXN4 SGPL1 SH3BGRL SHMT2 SIGMAR1 SIK2 SIK3 SKIC3 SKP1 SLC15A4 SLC16A1 SLC16A3 SLC1A5 SLC25A1 SLC25A10 SLC25A11 SLC25A12 SLC25A13 SLC25A17 SLC25A3 SLC25A4 SLC25A5 SLC25A6 SLC2A1 SLC30A5 SLC30A6 SLC30A7 SLC33A1 SLC35B2 SLC35E1 SLC37A4 SLC38A10 SLC39A11 SLC3A2 SLC43A3 SLC44A1 SLC5A6 SLC67A1 SLC75A1 SLC7A1 SLC7A5 SLIRP SLK SLMAP SMAP2 SMARCA4 SMARCA5 SMARCB1 SMARCC1 SMARCC2 SMARCE1 SMC1A SMC2 SMC3 SMC4 SMG1 SMIM7 SMU1 SMYD3 SNAP23 SNAP29 SND1 SNRNP200 SNRNP40 SNRPA1 SNRPB2 SNRPD1 SNRPD3 SNRPF SOAT1 SOD1 SORD SPATS2 SPATS2L SPCS2 SPCS3 SPTAN1 SPTBN1 SPTLC1 SPTLC2 SQOR SQSTM1 SRC SRD5A3 SRI SRM SRP14 SRP19 SRP68 SRP72 SRP9 SRPK1 SRPRA SRPRB SRRT SRSF1 SRSF2 SRSF3 SRSF6 SRSF7 SSB SSBP1 SSR1 SSR4 SSRP1 STAT1 STAT3 STAT5A STAU1 STING1 STIP1 STK10 STK11 STK16 STK17B STK24 STK3 STK4 STMN1 STOM STOML2 STRADA STRAP STRN STT3A STT3B STX18 STXBP2 STXBP3 SUB1 SUCLA2 SUCLG1 SUCLG2 SUGT1 SUN2 SUPT16H SURF4 SYK SYMPK SYNCRIP SYPL1 SYVN1 TAGLN2 TALDO1 TANK TAOK1 TAOK2 TAOK3 TAP1 TAPT1 TARBP1 TARDBP TARS1 TARS2 TBC1D15 TBCA TBCB TBCD TBK1 TBKBP1 TBL2 TCEA1 TCOF1 TCP1 TEC TECR TESK1 TEX10 TEX264 TFAM TFG TFRC TGFBR1 TGFBR2 THADA THAP12 THEM6 THOC1 THOC2 THOC6 THOP1 THUMPD1 TIA1 TIAL1 TIMM17B TIMM44 TIMM50 TIPRL TKT TKTL1 TLN1 TM9SF2 TM9SF3 TMCO1 TMED10 TMED2 TMED9 TMEM147 TMEM164 TMEM165 TMEM167A TMEM245 TMEM33 TMEM41A TMEM41B TMEM43 TMEM70 TMEM94 TMEM97 TMPO TNIK TNK1 TNK2 TNPO1 TNPO2 TNPO3 TOMM22 TOMM40 TOMM70 TOP1 TOP2A TOP2B TOR1AIP1 TP53RK TPD52L2 TPI1 TPM3 TPM4 TPP1 TPP2 TPR TPRKB TPT1 TRA2B TRAF2 TRAM1 TRAP1 TRAPPC3 TRIM25 TRIM28 TRIM56 TRIP12 TRIP13 TRMT10C TRMT1L TRMT2A TRPV2 TRRAP TSN TSPO TST TTC14 TTLL12 TTN TUBA1B TUBA1C TUBA4A TUBA8 TUBB TUBB3 TUBB4B TUBB6 TUBGCP2 TUBGCP3 TUFM TXLNA TXN TXNDC12 TXNDC5 TXNL1 TXNRD1 TYK2 U2AF2 U2SURP UBA1 UBA2 UBAC2 UBAP2L UBASH3B UBE2I UBE2L3 UBE2M UBE3C UBE4A UBR4 UCHL1 UCHL5 UFL1 UGP2 ULK1 ULK3 UMPS UNC119 UNC93B1 UPF1 UQCR10 UQCRC1 UQCRC2 URB2 UROD USO1 USP10 USP15 USP24 USP5 USP7 USP9X UTP25 UTRN VAC14 VAMP7 VAMP8 VAPA VAPB VARS1 VASP VAV1 VCL VCP VDAC1 VDAC2 VDAC3 VIL1 VIM VKORC1L1 VMP1 VPS26A VPS29 VPS35 VPS50 VRK1 VRK2 WARS1 WASHC5 WDR1 WDR26 WDR5 WDR77 WDR82 WEE1 WFS1 XPO1 XPO4 XPO5 XPO7 XPOT XRCC5 XRCC6 XRN2 YARS1 YBX1 YBX3 YES1 YTHDC2 YTHDF2 YWHAB YWHAE YWHAG YWHAH YWHAQ YWHAZ ZC3H18 ZC3HAV1 ZFC3H1 ZFR ZGPAT ZNF550 ZW10 ZYX

Column: EMS84651-supplement-Supplementary_Data_6.xlsx-Targets_of_SFN-Name
Caption: which was bound to 8 human kinases, PK150 exhibited no affinity to any kinase (**Supplementary Data 6**)
Genes (8): DDR1 DDR2 FLT3 MAP3K1 MAP3K20 MAPK11 MAPK14 RET
